Paper: PMC11908169 (part 3 of 11)
Source: Rummagene, which extracts columns of genes from supplementary tables. Genes are given as human symbols even where the study used another organism, and not in the table's order.

Column: media-5.xlsx-RLH-HomininivRhe_HomininiUP
Genes (350): ZBTB16, IRAK1BP1, MATCAP2, RAI14, POLG2, SMPD3, SMTN, EXOSC1, SLX4IP, PUS7L, ZBTB44, GPR137C, HMBOX1, LZTS2, RBPJ, SEMA3G, PRDM1, ERMP1, PHACTR1, NINL, HEBP2, SORBS3, CLHC1, SNRPC, DRC2, RCOR1, DNALI1, ERAP1, ADGRA3, JMJD8, ADCYAP1, ARHGAP10, MATCAP1, UBXN11, ICA1, SFMBT2, SARDH, PRCP, SMPDL3A, GEMIN8, RRAGD, RSPH3, COL19A1, IMMP2L, TMEM144, RNF150, RPS6KA2, TEAD3, STAP2, DNAJC5, ATP5MC3, CCDC110, CNIH2, MMP2, NES, LHX4, CRTAP, ARHGAP24, PSMB2, IFFO2, DNASE1, PIWIL4, CARNS1, ALDH1L2, IGFBP7, DENND2C, NAB2, THAP2, SAYSD1, TDRD6, ZDHHC21, CYTH1, AMZ1, PHF24, ZNF133, SLC30A6, ARHGAP9, ZDHHC2, TRAPPC2L, RCAN2, SHC4, NT5C, TMEM182, DNPH1, TBCCD1, CD40, S100A6, ZIC3, RMND5A, WDR55, MGAT4C, RIN1, HNMT, EBF1, CRAMP1, ZNF124, ODF2, COLGALT2, ESYT3, PBX1, PRNP, SLIT1, PIGX, RIOX2, CXCL12, GDPD3, COL6A6, COQ7, CALD1, TMA16, PROSER2, SLC16A7, MDGA1, KIAA1191, ZNF254, TMEM240, TGM2, KLHL20, ITPR3, NTAQ1, MRO, ZNF71, CNEP1R1, KCTD2, CRTAM, ADA2, PARP11, ICA1L, ZNF154, RRAD, TRIM7, SLC26A2, CCR10, ASB13, TYSND1, QTRT1, AUP1, SH3PXD2B, TTC7A, SFRP1, SLC25A39, PLSCR4, NEMP2, POLB, UBE2Z, SLC5A5, GLS, ZDHHC12, RAB35, TRPV3, DPY19L3, KCNN3, LAMB1, TAGAP, BMAL2, ST6GALNAC3, CENPB, TMEM63A, GDF11, ITGA8, PI4K2A, CTSZ, COL20A1, RBM11, EAF2, NGEF, RBM3, C16orf95, SSC5D, AHI1, NRIP3, RCCD1, RASL10A, SORT1, LOC730098, IDI1, SOX15, COX11, TGFBR3L, PPP6C, ZNF875, UNC5A, TXNDC16, PYGL, ADAMTS18, TMEM65, TSC1, ATP2C2, TUBE1, ARHGEF7, CNKSR2, ADAM28, METTL5, ZBTB5, TMEM223, CERK, TIMP2, SH3BP2, BRICD5, REPS2, ROR1, ZNF513, HFM1, UBE2Q2, TYW3, DHDDS, SBSPON, RUNX1T1, ADAM23, SERINC5, TPRG1L, OST4, CAMK1, EPB41L5, SLC35E3, HIPK4, RASSF2, KLB, ATP8B4, TMEM132E, KCNIP3, CPNE8, PGM3, DPF3, TIAM2, HPCA, SEC14L5, PACS2, NDUFAF8, GAREM1, USP45, ANXA11, LGALSL, PSMA6, FBXO15, PKN3, AJAP1, TMEM163, ZNF34, MEIS2, PPP1R12C, CHRNA3, PDE4D, ZNF784, ZNF326, RPP25L, SEC24D, CNTLN, CA5B, CADM2, MKRN2OS, MAL2, MCCC2, ZC3H8, MPZL1, FMO5, FBXO45, ENOSF1, LONRF2, MAN1B1, SETD6, LITAF, GPC1, MXD4, KLHL3, ABCB8, ADAMTSL1, KCTD20, ADAMTS9, TEX9, NUDT2, ZDHHC13, CTDSPL, ZNF266, BAZ2B, CMSS1, C20orf204, PPIF, IZUMO4, NRSN2, CADM1, GYG2, UBE2E1, TTC9, VAMP1, SHFL, SDC1, RASD1, IRF6, UBE2L6, LPCAT2, SLC66A1, PRCD, TFAP2E, GPAT3, ZSCAN1, USH2A, MYO15A, IMMP1L, DIPK1C, ARRDC4, SLCO1C1, PPP1R16B, ZCRB1, BCO2, CLTCL1, DEGS2, SLITRK5, NUP42, LDAF1, EHHADH, ALDH1A1, DEK, HDDC2, MYL9, TGFA, ZNF132, WDR53, SLC7A5, COBL, KLHL35, MRPL54, MYT1L, TRIOBP, DNAH1, FLNC, TRIM68, EPS8L2, SLC16A9, RAPGEF5, ARPC2, SCUBE2, OTOF, SH3YL1, LOX, RASSF4, FAM181B, C8orf34, CCDC175, SLC3A1, MFSD2B, XAF1, CARD11, PRRX1, PDZD7, PSD, DCAKD, SNAPC3, SECISBP2, BTBD3

Column: media-5.xlsx-RLH-HomininivRhe_RheUP
Genes (151): IHO1, EPHA8, ANKRD29, PECR, SLC11A1, LNX1, ADGRF3, SLC2A10, AHCTF1, SHANK3, SPAG5, RBM24, TCIRG1, PDGFRA, SLC25A43, SDHAF2, RCN1, NEURL2, RNF26, MMD, GXYLT1, EFEMP2, SLC39A3, RGS22, KCNJ2, TP53I13, C2orf76, GMPR, CEBPG, CEP20, ARHGAP6, FOXO3, TJP3, MTIF2, ATL3, PACSIN3, CCNH, HSPA12B, PLEK, MRPL39, TTI2, RWDD3, PENK, SNTB2, DNAH9, ADCY10, TYMS, SNED1, MRGBP, PPP1R8, SLC46A1, KLHL33, TMEM131L, POFUT1, HAS3, C1orf50, EEF1AKMT1, TUBGCP4, C1QTNF2, SLC43A1, TNFRSF19, FGFR4, SSTR3, ATP2A1, CEP295, SLC66A3, DOK6, CCNK, TGFB1, RNF128, MED8, PGM2, ASB1, ZNF575, BRD2, MAP3K6, TNFAIP3, PLA2G6, SPATA31G1, PRSS36, PDSS1, ERICH2, VXN, DPH2, KIF26B, ABCB6, DYNLRB2, FGF22, CTSS, SCNN1B, CERS6, CDT1, BEST4, NT5M, TMEM186, SEMA3E, NUAK2, SLX9, CHI3L1, TRPM7, ZNF385C, SHC3, PER1, CDC25A, HDAC10, UBE2D1, GTF2B, ZNF22, LRIF1, SPDL1, C5orf34, HDAC11, FBXO4, PHF11, MAN2B1, GINS1, FAM162A, PDE4A, RBM20, ATP4A, STARD3, ANKDD1B, CD22, CLIC3, XNDC1N, GRHL1, DNASE1L2, NCAPG, RGS9, SCARF2, DTNBP1, ARFGAP3, C10orf143, HMCN2, RNASEH2A, CYBA, ANP32B, SRR, ANGPTL6, METTL4, TINAGL1, CTSW, LAMA3, BRCA1, B3GNT2, MST1R, ANKRD31, ARID3B, DRC1, CHST15, GTPBP8

Column: media-5.xlsx-RLH-HomininivMarm_HomininiUP
Genes (837): WDR41, CD164, EEIG2, AQP4, LIN7C, PCMT1, FH, PXDNL, ZNF846, ANGPTL2, BCO2, IL34, LAMB1, C21orf91, COLGALT2, VAMP4, PALS1, S100A6, RUFY2, CEP15, CLDND1, ARMC7, ZNF839, SUDS3, SRPK3, CTH, MOB3A, TMEM230, NRSN2, KCTD2, HPSE, OMD, TP73, RUNX1T1, EPS8L2, SCRG1, PROCA1, UNC50, FEN1, GAS2, SELENOM, ALDH1A1, CCDC89, CIITA, PCSK9, HSBP1, LPCAT2, ZNF254, CDH23, QTRT1, LOXL4, C16orf95, IFT20, CYP17A1, MID1, CCDC81, GEMIN8, LIMD1, RBBP9, SMTN, FAM107A, GLIPR2, C1S, SFRP1, GPX4, NDUFB10, DNAJA1, SLC49A3, MXD4, IFFO2, IRF5, HEYL, RRAD, UBTD2, LARP6, MELTF, EAF1, CD40, CCDC159, ARRDC2, CELF1, PHF7, ARHGEF28, FUT9, UQCC1, FAR1, CISD2, VIT, MAGOHB, STPG4, PRDM1, UBXN6, NADK2, SMC1B, KRCC1, DGKG, RUNX2, MAZ, S100PBP, SUSD5, TAGLN, MTA3, GHRL, SH3BP2, ITGA9, KCP, FAM107B, ZFP92, GK5, POLB, ST6GAL1, CYREN, DUSP22, TPCN1, CCDC152, ZNF778, ERAP2, SEMA4C, ASIC3, TYMP, RPRD1B, NUDT21, USH2A, MEAF6, DUSP5, EPB41L5, CRB1, SKAP2, TNFRSF10B, EIF2A, STK10, SMAD2, ELOVL7, RIMS4, FNDC4, SGPL1, MKRN2OS, CARD19, MORN1, WFDC1, FOXN2, PELI3, B4GALT5, ZC3H12A, PALLD, CEP85L, XAF1, SLC44A3, SYNE2, TUSC2, KRAS, MYO5C, DNMT3B, NAGS, LSM6, CBX1, TLE2, STK38, AGBL3, SDCBP2, GEN1, ESR1, METTL5, ZFAND4, BIK, LMOD1, SPON2, PRTFDC1, CPVL, SNRPC, NIPSNAP3B, STAG3, HINT3, JAZF1, RALYL, GPX7, SRSF4, TMEM116, MTHFD2L, RORC, TTC32, CMTM3, PYGO1, SLC35G1, N4BP2L2, TAF13, SDHAF1, NONO, PLEKHB1, ESR2, RAB33B, MTBP, IRAG1, TNFSF9, HDGFL3, NRG4, BANK1, HEBP2, RETSAT, LEMD1, RNF114, USP45, SIAH1, PDE8A, TBL1XR1, ADAMTSL1, CDK19, ATXN7L3B, SYT12, GATM, RASSF2, PUS7L, SEC22C, GOLT1B, GDF11, IGF2BP2, LETMD1, TTC12, CLVS2, PAIP2, GLT1D1, ATP6V1C2, RAB26, PIP4K2C, SLC22A13, FAM131A, CA12, LEPROT, ESYT3, MFAP4, DTWD2, NAALADL1, NEK7, LYSMD1, MEIS3, PPP1R16B, AGT, DSTN, CREBL2, RHOT2, REPS2, LDLRAD3, SLC25A27, CNDP1, PYCR1, SLC25A36, EAF2, ITGA8, ZBTB8A, SGSM2, KCTD14, SNRNP48, METTL14, SYNE4, TUBB6, TAGAP, FKBP7, PALM, ADGRV1, CHRD, MGST2, MSS51, CCNG2, ZFAND1, GCK, MAP3K20, GASK1B, ITM2C, SLC5A5, TTC9, LMBR1, IRAK1BP1, MRO, SLC16A14, DDR2, ZNF124, CDCA7L, OSMR, RLIG1, RGCC, SERPINB1, EDN3, GEMIN6, MFSD2B, SCD5, SYCP2, C1orf56, IMPG2, PLXNC1, TAF11, NHLRC3, SLC35E3, RAB31, CALM1, BSPRY, CLEC3B, RAB22A, TGFBR1, MCM4, SPMIP1, ZNF433, MED29, MAPK1, ZFAND5, WNT2B, RPUSD1, CFL2, SNX22, CXCL17, KNSTRN, BEAN1, SH3BGRL2, NUP43, DCUN1D4, CCDC28B, NES, SNX10, BBOX1, SLC24A1, GGT5, POLR3G, ITGAV, CCNP, YWHAB, ARMC1, UBE2G1, C9orf72, PLEKHB2, TPM2, ADAM28, ZNF655, LMO3, CA9, HAUS2, DDAH1, MGAT4C, COG3, ANKDD1A, GPSM1, CCDC148, ATP6V1C1, MNMIP1, COPS7B, TRIM11, C15orf61, CD47, CDS1, SH3GLB1, RHOJ, CDK8, ATF3, LIPG, RAB36, IL20RA, USP43, SERINC5, SCRN1, ENDOD1, TUBE1, SLC30A4, CSF1, ADA2, GNG4, CRIP2, DGKH, MXD1, DAO, COL9A1, DPH6, DZIP1L, MFAP3, KBTBD12, MYO15A, SLC4A9, THEM5, SRPX, RIN1, KRABD4, SLCO1C1, PANK3, EFNA5, THAP2, ACBD6, MDGA1, PAPPA2, BPGM, LAMTOR3, EIF3E, MAPK13, LONRF2, DESI2, SEMA3G, GID4, NBN, MXD3, TMX3, TBC1D16, MPHOSPH6, FAM219A, FAM174B, CSRNP3, ZIK1, ZNF681, GPR68, REEP5, ST6GALNAC3, GLDN, JDP2, A1BG, RACK1, DNAJC5, TRAF1, SLC30A7, P2RX4, NME5, FAM53B, ARSG, F5, DEGS2, LURAP1L, CNIH4, RAB23, MORN4, SHOC1, ITGA10, ABI2, LAMA4, TFB1M, DENR, SIM2, CMBL, TXNDC17, SLC66A1, RPL15, CIMAP1B, KATNAL2, BMPER, PDE1A, AK9, CEBPZOS, RAB15, DRAP1, LSM7, GFER, LYPLAL1, CYBRD1, TMEM41B, CFAP43, BRF1, RHBDD1, DNHD1, ZNF559, HNRNPA2B1, NAT9, METTL25, HDGF, FAM3A, LYSMD3, MCM5, TMEM127, ING5, ZAP70, RPL8, HACD4, RPS21, HPS1, MAFG, SFR1, EIF3F, RER1, RNF144B, ATCAY, LRRC23, RALB, SH3YL1, TMEM65, CHRNA3, C1QB, NINL, UBE2K, DAPK2, TTC36, ABHD15, UBL3, FBXO45, TAF9B, VSIG10L2, CCNB1IP1, C4orf33, CD44, VCPKMT, TRAPPC6B, GID8, COPG2, NGFR, RAB37, CFL1, GABRB2, DNASE1, VSNL1, IGFBPL1, KIAA1755, C2orf68, GFPT2, GNL3, RRAGD, FZD6, HPS4, GFOD1, UCK2, IFNLR1, ZIC3, LDAF1, MYD88, DNAH1, ZNF740, SGTB, TMEM220, RBM22, A2ML1, ALAD, LCA5L, PSMG3, AMOTL1, ATP8B4, GNAS, PRELID3B, NRIP3, AKAIN1, PDE6D, TSPAN9, CLHC1, KCNE4, ZNF875, MCFD2, C8orf34, SPEF2, NHSL2, CDON, DSN1, NLRC3, NR4A2, ZNF385D, RASSF3, PDPN, TXNDC16, SERPINB9, USP44, GABARAPL1, ZNF248, DPYSL5, DNPH1, VIPR1, RPA2, PTP4A2, IZUMO1, GNA13, MAGIX, HMBOX1, BID, CENPO, MRPS25, EIF3H, POU6F1, ALPK1, RPL10A, CYP2R1, RBX1, ZCCHC17, SLC39A14, NEMP2, SLCO1A2, ENKUR, SLC25A34, VAMP7, AKAP7, GPLD1, CD46, KCMF1, GNB4, CTHRC1, RNF122, TP53INP2, GPR12, CEP44, TNFRSF1B, ZNF573, ITGA2B, GLTP, ZDHHC21, NSG2, PACRGL, TRIM17, RNF170, SFXN1, NECAP2, ITGB3BP, NAA40, RGS11, SCN3B, C3orf70, ZNF441, PIGK, YEATS4, TREH, KY, SH3PXD2B, RCHY1, RND2, TGFA, SLC26A2, ICA1L, PCBD1, DCBLD2, TUBGCP2, NFKBIZ, PPIF, SRP9, RBM8A, PDE5A, PDCD7, ZDHHC2, QRICH2, SLA2, DCTD, THPO, TSPAN18, EHHADH, BRICD5, ZNF397, DACT2, POLE, POLR2H, FASTKD1, MAX, SCAMP5, DHRS7, ANKS3, COL13A1, ANKMY1, TMEM123, FREM1, CDC42BPG, ANKEF1, SLC6A20, GRB2, ZNF575, TIAM2, VAMP3, RILPL2, ALS2CL, FLNC, VIL1, PRCD, TMEM192, EIF3L, OVGP1, ODR4, CD99L2, CFAP221, GDF10, INCENP, VAPA, RBM41, SS18L1, CTDSPL, LTBP2, AP4S1, PDZD4, EIF4A2, CRACR2B, TOR1A, RPL23, SLC30A9, RELL1, RPS6KA5, SLX4IP, KCND1, AKT2, CDC42SE2, GJB6, MALT1, GAK, C1GALT1, SPAG16, KCTD18, JOSD2, RGS17, SLC38A2, DNAL4, LRRC46, SORBS3, GALNT16, MAP1LC3A, N4BP3, FAM168A, RNF144A, EFHC1, EWSR1, IMMT, CFAP263, NMNAT1, MRPL54, PAPOLA, SAYSD1, GOLM1, TMED5, LZIC, CAPS2, NDUFAF6, ROBO2, CDV3, GLS, PPP1R3G, SGSH, CD274, IDI1, UNC119B, IP6K3, MYRFL, TMEM18, CPLANE2, MGAT4A, COA1, MOB3C, BNIPL, GNPNAT1, PSMA6, SMARCD2, ING1, DAZAP2, LRRC75A, CPM, RAB4A, MGLL, SLC9A8, TSEN15, EIF2S1, ZNF708, GALK2, CD83, CHRNA2, PRR5, ADAT2, TRMT10B, CHTF18, BCAS2, CTDSP2, NAPG, KCNJ16, SLC35F5, IFIT5, DIPK2A, STK32A, EPDR1, SYT1, ELP6, VGLL4, RBPMS, AVIL, CCNC, SPATA6, ELMOD2, TIRAP, TMEM232, RASGRP1, SLC39A9, ANXA11, CCDC175, GDAP1, GLCE, TRIM44, PLA2R1, NME6, ANKRD28, ELK3, SCAMP2, DRC11, DTWD1, AZIN2, BCAS4, SMIM13, WDR49, CAND2, GPD1L, PSAP, WDR82, TLCD5, CDC42SE1, C1QBP, STAT2, CRIPT, GTF2A1, ADAMTS18, LUC7L3, SPATA6L, TCAIM, PTK2B, PLA2G15, OTULINL, LNP1, TEK, FAM219B, MASTL, F2, KLHDC10, CHCHD7, STX7, SLC26A3, SULT1C4, PPM1K, SLC41A3, POLR3H, MMGT1, PTER, MRPL46, CCDC110, RAB8B, NAA20, SMAD4, OTX2, CDC42, PKIB, CYYR1, DHDDS, PGLYRP1, RAD1, FUT1, ARRDC3, DNAJC12, ANGPTL4, GARIN5A, HSBP1L1, PRR35, GCA, XKR8, EIF2B1

Column: media-5.xlsx-RLH-HomininivMarm_MarmUP
Genes (352): C22orf23, ZNFX1, PHOSPHO1, DLC1, KCNC2, MAPK6, SEMA3F, ADAMTS17, ZNF423, HAS3, PKDREJ, MYO5B, DTNBP1, GPR153, RERG, COL5A1, ENOX2, CACNA1F, NCKAP5L, FAM186B, ESAM, IGSF1, POLQ, PRDM8, CHPF, ITIH2, LOXL2, ACTN3, CCDC167, CAVIN3, IGFBP2, SLC45A1, ABI3, NOB1, DNAI7, PLK2, LOXL3, ITGA7, RSPO2, CNNM1, QSOX2, KCNH3, HMCN2, DGKZ, LAMC3, MET, MTMR10, DIAPH2, SLC16A5, PIEZO1, ZC3H3, ZACN, TMCO6, RNASEH2A, HCLS1, SLFN5, TBC1D8B, SLIT2, KANK3, MERTK, CSF2RB, GLB1L, CACNG3, CDC25A, LTBP4, ZFHX3, KALRN, IMPA2, RTN4IP1, KCNT2, LRRC45, PCDH8, ATG4D, ERICH2, PHLDB3, SHISA9, EBF4, LMO7, PDGFRL, COPE, ITGAX, GRIK1, GRM7, INF2, CYBA, STIL, FOLH1, FMN1, NKPD1, TENM2, PRKCG, WNK2, GREB1L, DISC1, PIR, IHO1, PRG4, LRRC53, PIK3R5, LRP5, ALPL, ZNF77, ACADS, SHANK3, IL10RA, CTU2, TANGO6, NDUFV2, CCN1, ABI3BP, ZDHHC3, HDAC10, MAST3, MVP, RB1, MATK, CNTN5, MYO10, SLCO4A1, TJP3, PDE6C, ZNF750, CTSS, TXNRD3, ADARB2, MATN2, ANKRD31, ITGA11, KCNQ5, TCIRG1, PIWIL2, NTNG2, VWDE, STAT6, CACNA1I, LIPT2, VXN, PTRH1, HK2, ABCC9, KLHL13, HTR2A, ANGPTL6, SLC39A12, RNF128, ANAPC2, SDK2, GMIP, GASK1A, TBL1X, ASIC4, PRRT4, TYMS, TOX3, IRAK2, SCARF2, SLC3A1, CNKSR3, RCBTB2, G0S2, TENM3, STARD9, SLC7A8, PCSK1, JAKMIP1, FES, PKMYT1, PPIB, LAMB3, EFS, NEURL2, NLRP3, EP400, PTGS1, DNAH9, CHST9, SLC43A3, MEGF6, MST1R, DCHS1, LCP2, LINGO1, ZNF414, COQ2, CEP131, ABCC3, CAMKV, AFF1, SLC25A20, SPAG5, DOC2A, C3, STX19, NEXN, SIMC1, MINDY4, ANKRD11, FSD2, ADA, PDLIM4, TREM2, PENK, CAMK1G, FBXW9, AKNA, RAPH1, TBC1D2, ARHGAP45, SLC35D4, AKAP3, MKX, PALD1, USH1C, METTL6, SLC4A2, OIT3, SF3B4, BCL11A, PYGM, KLHL33, HSPA5, PRMT2IP, MYBPC3, HROB, PLA2G4A, PGBDF, NID1, URB2, CCDC154, TAF1A, PCDH7, ARSA, EPHA5, SH3RF3, SLCO2A1, CIMIP2B, ASXL3, SVIL, ZNF385A, NHSL3, NME7, IRF3, RLBP1, TPH1, TMEM132D, TMEM229A, CA14, TTLL9, CORO1A, ADAMTSL3, LRRK1, GRID2IP, SOWAHB, EYA2, NAPSA, HACL1, PTCHD4, CDC6, DZANK1, RDH12, HYDIN, PTPRO, PLBD1, SYDE2, ALOXE3, ANAPC1, GCLC, CFAP157, IGFBP6, PRSS36, TUBD1, MICAL1, SKOR2, SLC45A3, IGFBP3, BSG, FAM78B, FAM161A, RSPH4A, LRRC9, RAB3IL1, ITPKA, LYAR, HPS3, PLAAT1, FANCA, FGD3, RSKR, FAM53A, HEATR5A, FBRSL1, PRICKLE2, DYNC2I2, DENND1C, MAN2B2, PLCE1, MAP1A, FHOD3, FLRT1, SLC5A2, TBCD, MMP15, SIPA1L2, CFAP99, MMP17, NTSR2, MRC2, MYOF, TAB1, AHCTF1, SIX5, TIMELESS, TFIP11, KCNA6, ATP11A, SLC47A1, ANAPC5, PDIA6, NOS3, TRIP10, ECE1, BRD2, FCSK, CASKIN1, SLC37A2, SLC47A2, HYAL3, GALNT6, PROB1, AVPR2, ADAM12, NLRP1, MX2, NTMT1, DNAI1, ATP6V1B1, NT5E, ADGRB1, PRDM2, KIF26B, PLEKHA7, PRICKLE1, CPT1B, HYAL1, ARL4D, WNK4, TUBB1, SLC35A2, CYP1B1, NCOR2, MAMDC2, ASAP2

Column: media-5.xlsx-RLH-ApesvAll_ApesUp
Genes (261): CMSS1, SRF, DPH5, GAREM1, C15orf61, NAGA, PRKAG2, NAA35, SH3BP2, SETD9, SEC13, CAVIN2, NLGN1, UNC80, ZNF782, PRELID3A, ZNF143, IRAG1, LAMB1, RNF111, DNAJC5, DENND4B, ANAPC7, MTX3, GAD1, CAMTA1, LPCAT2, ANGEL2, RUNX1T1, CACNG8, PIKFYVE, PCP2, ELL3, EME1, APAF1, RAB36, CNTN2, PRPSAP2, FLACC1, SLC24A1, CERK, PDP1, NMNAT3, TRAK1, CTDNEP1, ZNF334, SNX17, MGMT, SARAF, RIC8A, DCAF17, SYT3, NFYB, SLC5A6, ELMOD2, TMX3, SEC61G, ATP8B4, PTK7, SEMA3G, MRPS27, SMARCA5, PDE4D, NSD3, CASP8, CABLES1, KCNMB1, NUP42, RABAC1, ITGA8, TXNDC16, TENT5C, ZNF432, TMOD3, PRDM1, NINL, SPNS2, CHID1, EPHA6, ARNT2, SERPINH1, WDR36, STC2, CD2AP, DGLUCY, TM4SF20, BICD1, GARS1, DOCK11, SCN3A, ZNF397, TUBE1, MAP1LC3A, ATP7B, TRERF1, CHD9, RBMS3, RAI14, RNF145, IDI1, PXK, PENK, CNTN4, LRRC23, IFFO2, FAF1, MADD, POU6F1, FBXL22, ASPH, TMED3, RCAN1, ACO1, RFTN2, DGKA, HCFC2, PI4KB, RNF112, BTBD3, EIF2AK3, PRRX1, MINK1, B4GAT1, ECI2, WNT7A, HEBP2, TCN2, CEP152, CCAR2, RIOK1, KANSL3, SLC25A34, PPP1R16B, USH2A, CCDC117, MAP3K7, SYF2, GZF1, TMED10, RCOR1, SAP30, DTX3, SAMTOR, MLXIP, MID1, USP1, RRAGD, ZIC1, PPP2R2B, NUP93, KIF6, PLCD3, EDNRB, ANKRD53, KIF2C, AMPD2, MOCS2, PHF2, PROCR, FAT3, PRRC1, E2F4, PRKACB, FBXO9, ATG16L2, RNASE1, POLB, P4HA3, GALNT14, HCN4, IMPG2, CCNL1, PALS1, GLYR1, FUT9, CSPP1, SLC39A8, PAN3, RNF32, CSGALNACT2, ENPP1, ZNF350, ERC2, CYRIA, SLC25A20, SLC66A1, RASSF2, LANCL1, SERPINI1, C1QTNF1, PRPS2, ING1, NKD1, TP73, POLH, FAM168A, PPFIBP2, OSBP2, SLC22A31, OSBPL10, EEIG1, NTAQ1, TMEM94, GEMIN8, LDAF1, MIER3, MFAP1, SUGCT, SLC26A8, NHLRC1, ZMIZ1, COG4, ATP1B2, CA4, MEIS2, CLHC1, SH3YL1, RPL35A, CNTLN, STK38, CCDC112, STEAP3, RNFT2, HS6ST3, NEK10, TIMM50, CHRNA3, MARK1, NUCLEOLIN, KCNT1, FBXL14, MCM5, FGD2, TOR1AIP2, CD40, LTA4H, CSE1L, CPEB2, S1PR3, MED10, HID1, DDX23, QTRT1, PRKAA2, SATB1, RBM11, ADA2, CTSC, EPHA4, P2RX7, PDGFB, CENPL, PSMA6, ZBTB48, UBR3, COL19A1, SYNM, ADO, TBL2, DDX60, NKAIN1

Column: media-5.xlsx-RLH-ApesvAll_AllUp
Genes (175): MCF2, INPP5B, SPMIP1, CHAF1A, ANKRD17, DAAM2, NEURL1B, DTNBP1, MEN1, IFIT5, TRPC1, ANXA11, PTPN12, CYBA, SERPINB9, HMGCLL1, RBMX2, QRICH2, CRISPLD2, AP5B1, MAK16, SHPRH, MKRN2OS, RBPMS, ERICH3, PHACTR4, FEM1B, PEX13, ARHGEF18, ST3GAL3, TBX6, GPR137C, FBXO45, RRAS, NCOA2, SLC29A2, UEVLD, SNCG, FASTKD2, ERBB3, ATG14, ARHGEF39, FER, CLASP2, SP2, FGD4, VPS51, NES, BEX4, UBN2, PHC2, CIP2A, CCM2, MSL1, ADAM10, SLC7A11, CCDC174, RUFY2, CHCHD6, DAG1, SWSAP1, SMPD1, TTC3, TRAPPC11, CLMN, PCDH15, NBAS, RALYL, PIP4K2A, QTMAN, SLC37A2, TPP2, RFNG, OAZ3, DGKE, PELI3, FAM32A, RCCD1, DDX49, MFN1, DHCR7, SEMA3F, TOMM70, CAPN5, MACF1, DSG2, COL22A1, TCEANC, CRB2, MTERF3, SLC16A14, GABRB2, GRAMD1C, NEK1, PLD3, CENPM, ANAPC1, ANK2, BTBD2, AIMP1, COG6, TRIM67, WIF1, PARP16, ERCC3, GCC1, P4HA1, FOXP3, B3GALT2, SRGAP2, LRRC43, SLC35E2B, RPRD1A, LAMC3, ALOX12, FOLH1, MED9, ANKRD24, HCLS1, AMMECR1L, MRM3, ADAMTS10, EXOC3L1, PARP8, LCMT1, PTPRM, SIRT4, RBBP6, PPP4R3B, PP2D1, HSD17B12, RSPH1, SLC7A9, RELL1, TRPV1, ZNF598, GLS, CPNE2, GNPTAB, SPART, PCNX4, MFNG, ANO10, MYO1D, FZR1, LZTFL1, KCTD4, SPAG5, CMTM7, PKD2L2, RAB8A, TSR1, MAP3K8, ZKSCAN4, ZNF2, CAPN7, ABTB2, EEF2, EXOC8, CC2D1B, ZC3H18, PRKD1, KLHDC9, PPME1, ADGRG1, FGD3, ATP5MC3, STX8, C3orf62, AKAP19, RAB3GAP2, DAPK1, CAPS2, HDAC10, ACAD9

Column: media-5.xlsx-Flocculus-HvC_ChimpUP
Genes (94): RDH5, C1QB, CCHCR1, FAM3C, CTNND1, TMEM196, LRRC8B, TXNDC16, VXN, MRPS18A, CHD1L, ZNF23, LPCAT1, OGFOD2, ZNF337, MYG1, RAD54B, NES, KCNK2, KCNQ1, SLC4A5, PPP1R11, SMC1B, CCDC110, TNRC6A, DNAAF10, OTUD7A, HDHD2, PRC1, GLS2, FAM167A, ADSS1, HINT2, SORT1, ADI1, UTP4, TXNDC5, SYNC, SRXN1, EAF2, EMC6, B2M, OPALIN, LHX1, ARHGEF19, ATP1A1, BCO2, ANO5, ZNF410, ABCC3, TOP3B, MRO, C16orf46, SPNS1, FKBP2, SLC24A5, ITM2C, HIRA, LRP11, TM6SF1, FKBP5, FBN1, MAOA, NINJ2, CEP20, SYTL3, ITGB7, MGP, RAB24, MTRF1L, ZNF165, ACAD11, TBC1D9B, GLDN, KIAA0408, SLC39A1, ZFPL1, MTMR10, BSCL2, KCNE4, APBA2, FBLN2, ABR, EHHADH, NUP160, LSM12, LRIG1, CPT1B, SLC43A2, OXSM, GEMIN8, FGD1, FADD, CLEC3B

Column: media-5.xlsx-Flocculus-HvC_HumanUP
Genes (220): SLC48A1, ZBTB20, TMEM120B, PGGT1B, MTX3, PPM1L, SGCD, RRP7A, SIRAL2, ACOT11, ARL15, PHF20, ACAP3, TMED8, PPM1A, MSI2, YIPF4, THOC1, KRABD2, DNAAF8, GJC1, TUBE1, SLC2A13, RGS17, GLRX, AAK1, KREMEN1, RAB9B, RNF150, ARL3, ZBTB34, NSL1, VWA2, NEBL, BDNF, ZMAT3, CDS2, CLN6, DCUN1D5, ME2, SCFD1, PTPN4, CDKL5, EXOSC10, GK5, TTPAL, ZNF385D, NTRK3, CBX5, ELP4, RNF24, NIT2, GABRA2, ATG12, COL6A2, DSP, KLHL5, NR2C2, CREB5, ZBTB41, TRNAU1AP, FUBP3, UBXN7, BCAS4, GPR180, DCP2, SLC30A4, BLOC1S6, CABLES2, PDE1C, KCNJ6, KLF12, ACER3, ZDHHC21, KSR2, HEMK2, NFIA, KCNA1, FUNDC1, HSD17B11, OTUD3, VPS26B, NTM, FRA10AC1, GRAMD1B, CLVS2, FAXC, PSD3, RIT2, RAB30, SEMA3A, SLC24A2, ZBTB37, ZNF71, IL1RAPL1, SHOC1, PDK3, USP8, GPRIN3, CDYL2, KCNA2, PITPNA, DENND10, RAB3C, CENPT, RGP1, RRP15, MOK, ST8SIA3, NME9, EFHC1, RRH, LDLRAD4, VWC2, SLC35B4, STUM, DLG2, PLPP4, NOXA1, ACVR2B, XKR4, FSD1L, SHISAL1, SYTL1, KLHDC1, CDK14, KCTD10, ECHDC2, SLC9B2, FOXK1, MAP3K2, CAMK1D, GRIA1, CLK3, CEP78, ZNF382, JAKMIP3, ATP11C, MNMIP1, CCDC57, INO80E, AGO2, ZNF704, RFX3, MGAT4A, PAG1, OPCML, DGKI, FBXO25, SCAI, ACTR1A, CNOT7, DUS1L, RAB3B, MAPK8, NDUFA10, RORA, PPARA, MAP3K9, CFAP92, ILDR2, LSM11, ESR2, CACNB4, MAP2K6, MCF2L, ZNF793, NFIB, MDM4, FUT9, PRKAA2, UNC5C, PPP2R5C, SPG7, CYP20A1, FHIP1A, SRRM4, SLC9A7, C11orf96, ABLIM1, ZNF664, PELI2, PDE10A, CADM2, SHISA5, TPMT, KPNA4, GLOD4, SH3PXD2A, RBM38, HEMK1, ZNF124, PLEKHA8, RNF115, FCF1, POU2F1, MINDY2, PGPEP1, CENPP, METTL8, SYN3, CAMK4, MACROD2, LSAMP, PRKCA, GPR12, SMG1, PTAR1, KCNH7, ZNF483, SEMA3C, SLC35F5, HIF1AN, ST8SIA1, SREK1IP1, CASC3, NHLRC2, RTN3, THSD4, PPM1H

Column: media-5.xlsx-Flocculus-HvS_SiamangUP
Genes (120): GLS2, CTNND1, ADSS1, NUP37, CD68, FADD, MTRF1L, SOCS7, SNX15, BSCL2, SLC17A6, SHROOM2, NRROS, SHMT1, RDH5, FAM167A, OPRL1, APLF, ARHGAP42, B2M, CCHCR1, CCDC92, CHKB, ZFPL1, ELAC1, LRIG1, FMOD, SPNS1, ARMC10, RARB, DDX47, ADORA2B, CDH4, APBA2, BACE1, GPR87, FAM89B, HIRA, ZNF821, MTMR3, OGFOD2, FKBP2, ACAD11, PTRH1, KCNQ1, DPP4, IGF2, ZC3H3, SLC24A5, TTC4, WWC2, TRAF5, RANGRF, TICRR, C1QTNF12, LRP11, TNRC6A, RASSF7, TOP3B, PRMT2IP, CYB5D1, HSD3B7, UTP4, TRIP4, WDR81, CTSB, ZNF23, FAH, CLEC3B, MAD1L1, SGSM3, MINDY4, LSM12, SYNC, ITGB7, KIAA0408, SRXN1, VXN, ZNF410, RAB24, LHX1, AP4E1, CHD1L, LRRCC1, OTUD7A, NTN4, C16orf46, MYOM2, IMPA2, VASH2, ELL3, HINT2, EYA1, CCDC171, GREB1L, SIX5, REXO1, ADAMTSL4, CFAP119, SLC43A2, THTPA, B3GAT2, PRC1, SLC4A5, ABCG5, NUP160, ANKEF1, THRSP, TCF20, TXNDC5, EMC6, ARHGEF19, SLC39A1, FILIP1, ABR, SLC13A5, CPT1B, PLK4, MRPL38, DNAH6

Column: media-5.xlsx-Flocculus-HvS_HumanUP
Genes (546): ADAM33, VSTM4, MACROH2A2, IGSF9B, EVL, NXPH3, TRMT61A, SCAI, HERC5, CNTNAP2, LSAMP, USP45, ANKRD13C, CLK4, PDE10A, FOXK1, MR1, ZNF385D, FAM78A, PLEKHJ1, EEIG1, METTL8, SULF1, FLCN, ST3GAL1, COMT, MRPS30, PPP1R12B, ABHD15, PHF13, ETFBKMT, C1orf21, PTS, SYT16, SNCA, TOR1AIP2, CYB5A, SFXN5, FN3K, RYR3, RASSF4, GAS2L1, ZNF124, PRKCA, GUCY1A2, ECHDC2, FABP7, CRABP1, GLRX, GATM, NAALADL2, PRPF38A, MAPK13, MACROD2, ISOC2, SLC30A10, DNAJC21, MAGI2, SLC30A4, SLC24A2, POU2F1, KCNIP2, ROBO3, ETV6, SKOR2, WFIKKN2, ACOT11, PPM1L, SNX22, NUP210L, LYRM7, KREMEN1, RPS3, ARHGAP29, PPP2R5C, CD93, TMEM163, RNF150, NFIA, FSCN2, GPC4, NFIB, LRP2BP, GABRA4, NUDT16, CLP1, SEC22C, GABRA2, TNFAIP2, MRPS27, VWC2, SYNPO, ZDHHC24, GGH, SCFD1, ZNF7, VSIG10L, GPR180, TMC6, DFFB, CHAD, DCLK1, CD276, SUCLG1, RAB11FIP4, PCSK7, PCDHB5, ZDHHC21, ANKRD54, RMP64, STK11IP, TOMM34, AP5B1, MLH1, SNTG1, CRTAP, CACNB4, SFRP2, PI16, TCEANC2, ABLIM1, SLC26A2, VPS37B, DUSP28, SLC35F1, DNAJC17, GK5, PDE1C, NUFIP2, TAFAZZIN, RAPGEFL1, PAIP2B, CDC34, ADGRG1, OSGEP, CEP57L1, RELL2, B3GNT7, ADCK1, CCDC50, MAMSTR, PRXL2A, MAU2, FBXL20, ATG4B, BMP6, ARHGAP26, NT5DC1, LMCD1, RANGAP1, MMP16, DHRS3, PLAGL1, PLXDC2, SDF4, UNC5C, HSPA12A, SLC22A5, AGO2, SF3A2, TTLL11, LUC7L, CELF2, CCDC127, HCN1, HROB, COL9A2, SREK1IP1, PHYKPL, SLC36A1, ARHGAP22, INO80E, CD151, WFIKKN1, FBXO25, SLC35E3, NHERF1, CRB2, CDK14, TMED8, KLHL26, CDCA4, RALYL, BCAM, DGKI, GGT5, FRRS1L, LONRF2, FITM2, SPDEF, ADAM12, KLF4, NTPCR, PPARA, AZIN2, EMC1, PARVB, DGKH, CANT1, HEMK2, SLC9A7, CXCR4, STUM, PARVA, STRADA, ZNF146, GJC1, COPS8, FUT9, RNF166, PDXK, PITPNA, NOVA2, SRC, MFSD12, TACR2, NIT2, CYP4V2, CDS2, CADM2, ZNF235, NSL1, HS6ST3, SLC18B1, AGPAT4, NAPB, RAB3B, ADAT1, RIMKLA, TM2D3, PTPRJ, HNRNPM, DRC9, AKAP19, BRI3BP, MNMIP1, POU2F2, ASPSCR1, ADRB1, MFN1, ABCB9, HIC1, CCDC134, GIPC1, HHIPL1, THSD4, GLIS3, NTN1, REPS2, LSM14B, CENPT, TCEANC, SYAP1, LPL, GALNT14, TRABD2B, SOCS2, SAP30L, YEATS4, XKR4, DNAAF1, PELI2, ADGRF4, TMEM185B, IGFBP5, SAR1B, FHL2, NT5M, FGF14, LAMB1, LHFPL4, FGF12, SLC8B1, PPM1A, KMT5C, ILDR2, TP53I11, FGD2, CBX5, INTS6, KIF6, FOS, ASCC2, RPRD2, TSR3, KLHL18, TBKBP1, MVD, PPME1, ZNF704, NDRG4, KCP, ABCA5, PHF2, SAMD12, NR2C2, NPAS3, ADRA1B, TMED10, ATXN1, PRKAR1B, ZNF618, NECTIN2, LRRC32, DCAF10, CDIN1, MAP2K6, RETREG1, DIRAS2, TMEM120B, PSD3, RAB11FIP5, TLE4, HECA, HS2ST1, SLIRP, TEAD1, NABP2, COLGALT1, KIRREL3, OPA3, DRC3, CCN3, RSPO3, BCAS4, KIAA0513, SLC7A11, WNT5A, IFT27, RASIP1, ZBTB37, PDK3, RHPN2, MAP3K9, ANKH, RFX2, CCDC93, ASCL1, ADARB2, CMKLR1, SH3PXD2A, CLSTN2, ABAT, ING2, SAMHD1, WNT4, FANCB, RAB30, INTS6L, BRWD3, TNFRSF11A, RBFOX1, SPATA7, LSM11, TTC9C, DNER, GPR17, CIAO1, ZNF555, P2RY1, SLC39A8, HCFC2, RBBP8, HAGHL, PEX12, PLPP4, SEMA3A, STARD4, BLCAP, C1orf216, SPRY4, SLC35B4, MMACHC, DYM, WDR4, TRIM67, PZP, RGS17, RGS8, RHOJ, ERC2, KCNA6, HS3ST1, AKAP17A, PAG1, AUNIP, SLC22A31, NPRL3, NME9, AVEN, MOK, CHTOP, PTAR1, NR4A1, ARHGEF3, FAM216A, TOMM40, KIAA1671, PITPNM3, BSG, CELF4, CST7, LDLR, MAP3K2, NDUFAF5, STEAP3, FHL5, INSR, C1QTNF1, GPR85, STAT5A, HOOK2, TNS3, CBX6, ANXA11, SPTLC2, TMEM138, ORC1, UQCC2, DUSP1, THRA, ANKRD53, CTSF, MBOAT2, GPATCH4, MGAT3, S100A6, HSDL2, SLC35G1, DZIP1, CREBRF, CIMAP1B, MRRF, RXRA, BTD, LEMD2, GRAMD1B, PARP3, HS3ST3B1, CD300LF, PUS7L, RAB3IP, ABTB3, LRATD2, EFHD2, IL17RA, ACER3, SRRM3, PATZ1, OTULIN, TPCN1, TRIB1, YTHDF1, FAXC, FKTN, SORCS2, SNN, RAB3C, C15orf62, KCNK3, DGKE, GVQW3, PGPEP1, ERCC8, DNAL1, RNF115, WSCD1, LDLRAD3, OPCML, NALF1, KLF12, SYNPO2, YIPF4, CSRNP3, CACNG8, SGCD, AIG1, SAMD8, ACYP2, PHB2, HOPX, ANKRD34C, AAK1, CCNY, MSI2, APOBEC4, NIBAN2, SLC2A5, CBLB, IRF2BP2, ARID1B, SEMA3C, SAMD4A, MTX3, RORA, CHST8, POLB, CES2, OIT3, MDH1B, TSPYL5, NTRK3, TSNAXIP1, SRRM4, SNX27, GPR137, SGCZ, KCNN3, ARSG, GPAT4, BGN, NFATC2IP, TMEM231, GPR12, LIG4, VPS26B, SHISA6, TMEM9B, PLXNA4, DENND2D, PSMA4, MEGF6, SCN1B, SMOC1, DUSP4, SMAD7, CREB5, TMEM151A, ALDH1A1, CAMK1D, TMEM201, STOX1, EPHA7, RALGPS1, MLLT1, TRABD, ARL10, SLC6A7, CEP78, SLC25A30, EPHA4, CDK18, LDLRAD4, RNF130, CAMK4, TFAM

Column: media-5.xlsx-Flocculus-HvR_RhesusUP
Genes (102): OGFOD2, RAB24, CCHCR1, ZFPL1, ACOT6, KCNQ1, SDHAF2, KIAA0408, LRRK1, FAM167A, SCARF2, PHOSPHO2, PLK4, EMC6, SNED1, ZNF239, THTPA, SPNS1, TTC4, MTMR10, PTRH1, RWDD3, WRAP53, FGFR4, OCLN, LRIF1, SYNC, RSPH9, GTF2B, LPCAT1, ARHGEF19, FKBP2, CYB5D1, CCNK, PDSS1, PTP4A1, NIM1K, B2M, POFUT1, SOCS7, DPP7, SLC4A5, C1orf50, MRGBP, NTF3, LSM12, ITGB7, GTPBP8, NUP160, GAPDHS, CTNND1, LRIG1, HIRA, CHD1L, MTIF3, PRC1, OPRL1, MYG1, TOP3B, RAD54B, CHAC2, CD68, ATP4A, HINT2, OTUD7A, TXNDC5, FOXO1, LONRF1, HSPA14, MTMR3, MTRF1L, ABCB6, VXN, XRCC1, SHMT1, FAM162A, TICRR, ADPRM, ARFGAP3, CPT1B, SLC39A1, ACAD11, TNRC6A, MRPL39, LRP11, TBC1D9B, SLX9, PPP1R8, TRAF2, SGSM3, ZNF23, RAPH1, CFAP119, SRXN1, ZNF385C, BSCL2, PLCD4, RDH5, UTP4, RDH12, CD80, RANGRF

Column: media-5.xlsx-Flocculus-HvR_HumanUP
Genes (236): DGKI, RORA, ZNF558, ODF2, METTL24, ZDHHC21, MAPKAPK5, ESR2, C11orf96, TENT5A, PITPNA, ZDHHC23, NIT2, PAWR, LSM11, ZC3H8, TMEM65, MACROD2, GLRX, NTRK3, CMSS1, ACVR2B, COX11, ILDR2, IMMP1L, KPNA4, MTX3, TMED8, ZNF483, LITAF, FRA10AC1, MNMIP1, TMA16, TMEM138, ME2, FGFRL1, STARD9, RIT2, PAG1, TMEM163, INO80E, STUM, NEBL, NR2C2, ACER3, RALYL, CDYL2, TCF4, FOXK1, XKR4, CDS2, SHISA5, EXOSC1, CLTCL1, DCLRE1C, TBCK, SLC2A13, PPP1R12C, PTAR1, IL17RD, NUDT16, FAM114A1, TCF7, POU2F2, FSD1L, SCFD1, GABRA2, MGAT4A, MATCAP1, RPAIN, GRAMD1B, RBM28, ZBTB5, PDK3, UNC5C, ACTR1A, FANCI, TUBE1, SLC24A2, SEMA3A, RAB9B, KLF12, SHISA6, PIWIL4, ZNF382, THSD4, ECHDC2, ST8SIA3, UBE2Q2, PPARA, PRKCA, ZBTB41, HEMK2, BCAS4, CAMK1D, OPCML, NME9, HEBP2, GK5, LSAMP, AMZ1, SLITRK5, SLC16A7, RNF115, ALDH1A2, PTCHD1, PDE1C, ST6GAL2, FCF1, IRF6, GNPDA2, SMPDL3A, ANGPT2, FUT9, ENOSF1, FEN1, MDM4, PPP2R5C, IMMP2L, ZBTB25, AHI1, YIPF4, ZNF71, GPR12, TMEM120B, PELI2, RAB3C, CNEP1R1, RIOX2, FHIP1A, ATP5MC3, TEX9, WDR55, CEP78, POU2F1, SHOC1, ZBTB37, SGCZ, PPM1A, CEP126, SREK1IP1, CYP20A1, ARPC2, ICA1, PGPEP1, ZNRF2, RNF24, METTL8, TOR1AIP2, GUCY1A2, PTPN4, CRELD2, GJC1, SHISAL1, NSUN3, MORN1, WDR17, MTMR1, ZNF124, CENPT, ZNF385D, SGCD, OTUD3, RNF169, CHRM5, ZNF704, CAMK4, ZNF266, SP1, CDH10, SFMBT2, GAN, IRGQ, CDKL5, CENPP, SRGAP1, ZNF283, MAP3K2, NSL1, PPM1L, TMEM223, ATP7B, PRKAA2, ABLIM1, SLC35F5, RPS11, COL6A6, KLHL5, SCAI, ZNF34, CNKSR2, HSD17B11, KREMEN1, SH3PXD2A, CNOT7, DEK, LHX4, FRRS1L, CCDC57, PSD3, NFIA, TM2D3, RNF150, RGS17, DNALI1, KCNA1, VWC2, GCFC2, ZDHHC13, TBX18, HIF1AN, MAPK8, GCKR, EFHC1, PCNX4, WDR33, ZNF793, LONRF2, CADM2, MMS22L, SEC24D, FBXO25, CHDH, UMPS, PLPP4, NKD1, KCNH7, ABHD18, L3HYPDH, DGKH, FMO5, MSI2, MTHFD2L, DUS1L, PDE10A, MMD2

Column: media-5.xlsx-Flocculus-HvM_MarmUP
Genes (251): BICC1, NLRP3, PDLIM4, LMO7, APBA2, SHROOM2, AKNA, PKDREJ, ITPKA, LRRC53, TMEM229A, MATN2, C7orf25, C4orf50, KCNQ1, GCLC, CD68, APLP1, SLC45A1, KCTD17, NTMT1, AHRR, FAM167A, APLF, THTPA, MCTS1, AKAP3, IDUA, DTX3L, CHST9, NUP54, ART3, HYAL1, RDH5, LRIG1, PRC1, ATP11A, ACAD11, PLK2, RDH10, MAMDC2, HSPA5, USH1C, C16orf46, MTMR3, IL10RA, BSCL2, FOLH1, TST, LPCAT1, CPXM2, VXN, CYP1B1, TMEM121, ULK4, GASK1A, NOS3, TXNRD3, CTSB, SOX17, COCH, TICRR, NOB1, CCDC92, ADAMTS17, ANOS1, SIPA1L2, HPS3, C1QTNF12, SDC4, SOCS7, GGACT, POLQ, ADAMTS8, DISC1, PSMC3, CSF2RB, RASSF7, ENOX2, DDX52, NTSR2, DLC1, KCNT2, SLC37A2, EMC6, ITGB7, ZNF77, PHLDB3, RSKR, PEX5L, MAD1L1, TNRC6A, NTNG2, RB1, MAN2B2, SLFN5, SVIL, ZNF516, DHDH, LAYN, HERC6, BACE2, FYB1, MTRF1L, PRAG1, GLS2, ACADS, SGSM3, ARHGEF19, TMCO6, TENM3, RSPO2, SNX15, FBXO10, CHD1L, CUX2, SCCPDH, FMN1, OGFOD2, CAVIN3, ATRNL1, NUP160, ARL4D, PIR, PDE6C, ZFPL1, SLC8A3, DUSP15, ALDH4A1, KDR, IRX5, H1-4, TUBD1, RAD54B, SMC6, SLC39A1, BEX4, SLC5A2, PLA2G4A, ACSS3, SMARCAL1, CCDC167, DDX47, CTTNBP2, TLR7, SDK2, CTNND1, LSM12, GATAD2B, PPIB, PARD3B, IGFBP3, MKX, RBFOX2, HK2, NICOL1, PLK4, ARSA, CACNA2D3, LAPTM5, SAC3D1, NCF2, CORO1A, PTRH1, ZDHHC1, KCNQ3, LAMB3, C22orf23, FAM184B, TCTN1, PDZRN3, SDF2L1, NEIL2, DOC2A, IGFBP6, CHKB, HEATR5A, CLEC3B, SASH3, SLC43A2, TXNDC5, IFI16, AK1, DZANK1, DNAH9, CPT1B, MET, MATK, WHAMM, PDIA6, KANK3, TREM2, CCDC125, B2M, CD80, ADSS1, SPI1, SH3RF1, FAH, ZC3H3, HPCA, CDH4, FGD5, KHDRBS3, SYNC, ZACN, NME7, METTL6, PTGS1, CDH13, LTBP4, ANKRD33B, GLB1L, SLC3A1, ZNF23, MARCHF11, TRMT112, ADAMTSL3, DNAH5, ZNF410, KIAA0408, SULF2, GABARAP, TTC4, RANGRF, MORN2, ANXA3, SHMT1, CDC6, PRG4, RENBP, MTMR10, SLC4A5, CYB5D1, SLC39A12, FES, UTP4, PTP4A1, DACT3, SIX5, OPRL1, HIRA, LTK, TFIP11, RAB24, DNAH10, CNKSR3, CAT, TOP3B, LRP11, VWDE
